Source: Rummagene, which extracts columns of genes from supplementary tables. Genes are given as human symbols even where the study used another organism, and not in the table's order.

Genes (22): ATP5MK, CX3CR1, DHRS9, ENC1, GCA, GIMAP4, GZMK, HLA-C, HLA-DRB5, HSPA1A, IFI44L, JUN, MGAT4A, MYOM2, NR4A2, OAS2, PDK4, PF4V1, S100P, SAMD9L, TNFAIP3, TNFSF10
Column: fgene-12-636429.nxml--Gene
Caption: **Table 3**  Detailed information of the 50 EnRank-detected biomarkersNFE2IFNGEPSTI1KCTD12IFI27WHDC1RNU2DYNLL2XAF1RNF213TMEM107DNAJB1FCGBPFOSBFPR2LAIR2ID1IGLL3UBE2L3UniGene|BC067908RefSeq|XR_001116.1RefSeq|XM_938277.1RefSeq|NM_001080840.1UniGene|BC020840

Genes (17): DNAJB1, DYNLL2, EPSTI1, FCGBP, FOSB, FPR2, ID1, IFI27, IFNG, KCTD12, LAIR2, NFE2, RNF213, TMEM107, UBE2L3, WHAMM, XAF1
Column: fgene-12-636429.nxml--Gene_1

Paper: PMC8110930
